Source: Rummagene, which extracts columns of genes from supplementary tables. Genes are given as human symbols even where the study used another organism, and not in the table's order.

Genes (6): ACTB, CAV1, CDKN1A, FLT1, S100B, SEMA3C
Column: 41420_2025_Article_2806.nxml-Table_4-Gene

Paper: PMC12537852
